Paper: PMC9666495
Gene lists read by software from the paper's tables and supplementary files (Rummagene). Names were converted to human gene symbols, whatever the organism studied; row order is not kept.

Column: Table_2.xlsx-Sheet1-Symbol
Caption: Click here for additional data file
Genes (105): OAS2, NT5E, PCDH1, ZBTB12, SAMD9L, IRF9, TMEM42, FKBP1B, C18orf32, XPA, SSX2B, IFI35, ZNF177, GTF2H2C_2, SNCG, IFITM3, STAT1, SSX2, ELL3, RGPD8, CXCL14, SMAD6, ANGPT1, HAS2, SERF1A, RIGI, RBMY1J, OAS3, IGFBP3, SERF1B, DHX58, S100B, POGLUT2, GTF2H2, IFI6, MXI1, OASL, IFIT3, PAM16, PMF1-BGLAP, MX1, SERPINA3, TNFSF4, UPK3BL1, POSTN, KIZ, DNAJC12, LOC728392, ABHD14A, ANKHD1, MX2, AGR2, IFIT1, THTPA, RGCC, PSMG4, TGIF2-RAB5IF, ZNF613, OAS1, BEX1, HERC6, SAMHD1, PEDS1-UBE2V1, HOXA6, LOXL4, SAMD9, MAP1LC3B2, PGAM2, IFI44L, LOC102724594, EPSTI1, DIO2, ZNF567, TRMT61A, SLC66A3, IFITM1, CHI3L1, RUMY4, RPRM, PNRC1, NR1D1, STON1, IFI27, CCL26, GLI4, IFIT5, HSPE1-MOB4, TRIM22, SAT1, ISG15, GBP1, SERPINA5, SHFL, RPL17-C18orf32, ASMTL, CCDC85B, CRYAB, H3C13, YJEFN3, RGS16, S100A1, PPP1R35, S1PR1, ATF5, EPAS1

Column: Table_1.xlsx-Sheet1-Symbol
Caption: Click here for additional data file
Genes (237): ABHD17C, SEMA6B, EGR1, INKA2, ITGA2, SLC27A1, IGFBP7, EPHB3, TPM1, AIF1L, IFI44L, EDN1, CAPS, SAT1, SLCO5A1, CX3CL1, PRSS12, LONRF2, RUMY4, ITGB4, GALNT17, TACR1, IFIT5, TMEM234, CDKN1A, DACH1, ZSWIM4, SPPL2B, HAS2, FN1, CNIH3, TMEM244, SEL1L3, POPDC1, KRT75, PPP1R14C, INAFM1, FHDC1, TNFAIP6, KCNN4, IFI6, SLC29A4, F2R, SERF1A, SOX21, CCDC80, NEXN, ACKR3, ADGRL3, TUT1, BOC, EFHD1, COL4A1, TAP1, GP1BB, GAGE12G, KIFC2, FGFR3, CXCL8, TMEM158, NOL3, DGLUCY, MROH1, CNR1, PLEKHB1, BTG2, SESN3, NRBP2, MX1, DIO2, GPRC5B, NT5E, TGFA, C1QL1, CTNND2, TM7SF2, SCNN1A, IFIT1, CREB3L1, STC1, SCUBE3, ISYNA1, PIPOX, PCDH20, PGM5, MAP1LC3B2, CEND1, IRX1, OAS3, LAMA1, SLC2A3, ELMOD1, MYL5, ARHGEF25, IFITM1, SALL3, TMEM107, TXNIP, PARD6A, LY6E, SDC3, FN3K, CGB8, DOK5, SSC5D, COL17A1, SGSM2, CAVIN2, LZTS1, SERF1B, CHST1, VEGFC, DHRS13, CXCL12, IGFBP3, MSI2, ASB3, CARD19, ACAD10, FBLN1, COL4A6, RIPOR2, C18orf32, SPOCD1, ANKRD9, PLEKHA7, TRIB2, AGR2, GTF2H2C_2, AK4, ISG15, KLHL23, STIMATE-MUSTN1, C1QTNF1, NAB2, DNAAF19, PLEKHH2, MDP1, HEY1, IFITM3, NTM, FCGRT, OAS2, RPRM, ITGA7, RPL17-C18orf32, ZNF436, PALM2AKAP2, CPA4, IFI44, NUP210, TMTC2, NREP, FRZB, DUSP6, ARL17B, TMT1B, TSSK3, FAM156A, ANKRD37, LOC102724594, HES6, MAP1LC3A, MUC1, SSX2, GJB2, LRIG1, KRT83, ADGRV1, LRRC17, CGB5, DRD2, MMP17, IFI27, COL1A1, CA9, TP73, TAGLN, MMP15, KRT86, PDZRN3, ADAMTS16, PRR36, PLXNB3, SERTAD4, CHI3L1, IFI35, SPRY1, FOXS1, SLX1A, GFAP, OAS1, PLAU, SERPINE1, CELSR2, CXCL14, GPM6B, COMTD1, IFIT3, LRRC75A, IRF2BPL, SEMA7A, COL9A3, LINGO2, SPATA13, CRYL1, RAB26, LEMD1, IL11, RPS6KA2, GBP1, NXPH4, EPSTI1, PMF1-BGLAP, SPRY2, COL1A2, SSX2B, MYORG, OLFML2A, POSTN, SP100, MICAL2, STAT1, MFSD2A, PHLDA1, CRABP1, NCF2, SLX1B, NMU, NME1-NME2, SLC38A3, SMIM3, AXL, SLC33A2, PCDHGC3, CERS4, GPM6A
